Gene lists read by software from the paper's tables and supplementary files (Rummagene). Names were converted to human gene symbols, whatever the organism studied; row order is not kept.

Genes (20): ANXA2 CD83 CYFIP2 EEF1A1 FLNA GPR183 HLA-DPA1 HSP90B1 IL10RA IVNS1ABP LCK MX1 PKM PTGER4 RSRP1 S100A12 SH3BGRL3 SUN2 TSC22D3 ZFP36
Column: 41598_2021_Article_95698.nxml--ACTB
Caption: The first example (data set **1**)  One hundred and twenty-three genes selected by PCAUFE. All of these genes were also selected by LIMMABTG2CD74CXCR4DUSP2FCN1GLULHLA-BHMHA1IGJITGB2KLF6MCL1PIK3IP1PSAPRPS2SF3B1SRSF7TNFRSF1BYPEL5

Genes (20): APLP2 CCR7 CLU DDX3X EIF1 FOS GRN HLA-DRA HSPA5 IL1B JAK1 LCP1 NFKBIA PLBD1 PTPRC S100A8 SLC2A3 TAGAP TUBA1A ZFP36L2
Column: 41598_2021_Article_95698.nxml--ACTG1

Genes (19): ARL4C CD14 DDX5 EIF4G2 FOSB HBA1 HLA-DRB1 HSPA8 IRF1 JUNB MT-CO1 NFKBIZ PNRC1 RGS2 S100A9 SORL1 TLN1 TYMP ZNF331
Column: 41598_2021_Article_95698.nxml--ADRBK1

Genes (18): B2M CD163 CTSB DNAJB1 ENO1 FTL HBA2 HLA-DRB5 IFI27 ISG15 JUND NR4A1 PPBP RPL13 SARAF SELL SPARC UBC
Column: 41598_2021_Article_95698.nxml--AHNAK

Genes (19): BTG1 CD69 CTSS DUSP1 F13A1 GAPDH HBB HLA-E IFITM3 ITGA2B KLF2 MAFB NR4A2 PPP1R15A RPL3 SERPINA1 SRSF5 TNFAIP3 VCAN
Column: 41598_2021_Article_95698.nxml--ALAS2

Genes (19): ARHGAP45 BTG2 CD74 CXCR4 DUSP2 FCN1 GLUL HLA-B ITGB2 JCHAIN KLF6 MCL1 PIK3IP1 PSAP RPS2 SF3B1 SRSF7 TNFRSF1B YPEL5
Column: 41598_2021_Article_95698.nxml--ANXA1

Paper: PMC8403676
